Paper: PMC11194492
Gene lists read by software from the paper's tables and supplementary files (Rummagene). Names were converted to human gene symbols, whatever the organism studied; row order is not kept.

Column: pnas.2219137121.sd06.csv--Symbol
Genes (42): ARHGAP25, ARID5A, ART3, BSPRY, CAV2, CCDC88B, CDK2AP1, CEBPD, CITED4, ENO3, FAAP20, FILIP1L, FRAT1, FRAT2, GHR, GPX3, GREB1L, GRID1, GSTM5, HELLS, KIF16B, KIF26A, KLHL29, LPL, MST1R, NMT2, NPNT, PCOLCE2, PDE10A, PITPNC1, PMEPA1, PPM1J, RIPOR2, SEMA3D, SLC23A2, SPTB, TCAP, TK1, TOX2, TSPAN2, WFS1, WNT2B
